Paper: PMC10556127
Source: Rummagene, which extracts columns of genes from supplementary tables. Genes are given as human symbols even where the study used another organism, and not in the table's order.

Column: 43032_2023_Article_1256.nxml--Enzymes
Caption: DNA methylation is dynamic and crucial in the growth and development throughout life (Table **1**)  DNA methyltransferase, their biological function, and changes in oocytesDNMT1DNMT2DNMT3ADNMT3BDNMT3L
Genes (5): DNMT3A, TRDMT1, DNMT3L, DNMT3B, DNMT1
